Paper: PMC8836320
Gene lists read by software from the paper's tables and supplementary files (Rummagene). Names were converted to human gene symbols, whatever the organism studied; row order is not kept.

Column: pone.0261999.s002.xlsx-Sheet1-Unnamed_1
Caption: high probability of mislabelling, which was confirmed by re-analysis through MALDI-TOF in 12 cases (**S1**)  Bacterial isolates collected in the “One Day in Denmark” collection and whole-genome sequence quality parameters.(XLSX)  Click here for additional data file
Genes (9): ATP5PF, F10, F11, F2, F3, F5, F7, F8, F9
